Gene lists read by software from the paper's tables and supplementary files (Rummagene). Names were converted to human gene symbols, whatever the organism studied; row order is not kept.

Genes (7): ATP5PF F10 F2 F3 F5 F7 F9
Column: 41467_2021_23549_MOESM9_ESM.xlsx-Fig_1g-i-Unnamed_1

Genes (7): ATP5PF F10 F2 F3 F5 F8 F9
Column: 41467_2021_23549_MOESM9_ESM.xlsx-Fig_1g-i-Unnamed_8

Genes (7): ATP5PF F2 F3 F5 F7 F8 F9
Column: 41467_2021_23549_MOESM9_ESM.xlsx-Fig_1g-i-Unnamed_26

Paper: PMC8155201
